Paper: PMC11304870
Gene lists read by software from the paper's tables and supplementary files (Rummagene). Names were converted to human gene symbols, whatever the organism studied; row order is not kept.

Column: mmc2.docx-2-Gene
Genes (5): IL18, IL6, IL15, GAPDH, IL17A
